Source: Rummagene, which extracts columns of genes from supplementary tables. Genes are given as human symbols even where the study used another organism, and not in the table's order.

Genes (7): COX17 ITPA PDE4B APRT STX3 TSG101 ERCC1
Column: sciadv.adu2276_sm.pdf-25-DDB1

Genes (8): POLB TSG101 RALA ERCC1 NT5C STX3 EDF1 DDB1
Column: sciadv.adu2276_sm.pdf-26-Unnamed_2

Genes (7): TSG101 STX3 ZWINT COX17 DDB1 PDE4B RALA
Column: sciadv.adu2276_sm.pdf-27-GTF2H1

Genes (8): STX3 GTF2F1 PDE4B RALA COX17 ZWINT BOLA2 TSG101
Column: sciadv.adu2276_sm.pdf-28-ZWINT

Genes (8): ZWINT COX17 STX3 PDE4B POLB DDB1 VPS37B RALA
Column: sciadv.adu2276_sm.pdf-29-GTF2F1

Genes (9): RALA DDB1 ERCC1 ZWINT PDE4B STX3 TSG101 VPS37B EDF1
Column: sciadv.adu2276_sm.pdf-30-TSG101

Genes (9): GTF2H1 PDE4B GTF2F1 RALA DDB1 STX3 EDF1 TSG101 ERCC1
Column: sciadv.adu2276_sm.pdf-31-BOLA2

Genes (8): VPS37B POLB GTF2F1 STX3 PDE4B GTF2H1 RALA DDB1
Column: sciadv.adu2276_sm.pdf-32-DDB1

Genes (8): TSG101 PDE4B STX3 COX17 NME1 GTF2F1 RALA DDB1
Column: sciadv.adu2276_sm.pdf-33-STX3

Genes (8): BOLA2 DDB1 TSG101 GTF2F1 NME1 PDE4B ZWINT RALA
Column: sciadv.adu2276_sm.pdf-34-PDE4B

Genes (7): NT5C PDE4B VPS37B STX3 RALA EDF1 DDB1
Column: sciadv.adu2276_sm.pdf-35-DDB1

Genes (6): PDE4B NME1 ADRM1 DDB1 STX3 RALA
Column: sciadv.adu2276_sm.pdf-36-BOLA2

Genes (5): NME1 EDF1 DDB1 GTF2F1 PDE4B
Column: sciadv.adu2276_sm.pdf-37-EDF1_STX3

Genes (6): SMAD5 PCNA TYMS APRT NPR2 STX3
Column: sciadv.adu2276_sm.pdf-52-TYMS

Genes (8): SDCBP LIG1 PDE4B ZWINT SMAD5 STX3 PCNA TYMS
Column: sciadv.adu2276_sm.pdf-53-SMAD5

Genes (5): DGCR8 PDE4B SDCBP SMAD5 POLL
Column: sciadv.adu2276_sm.pdf-54-SMAD5

Genes (31): COL5A1 COL1A1 FN1 AEBP1 IGFBP6 COL1A2 FBLN5 EFEMP1 COL6A1 CTHRC1 LAMA5 COL4A6 GLDN FBN1 IGSF10 CRIM1 CCN1 COL4A5 COL6A2 LAMB3 BMPER COL8A1 EDIL3 LAMB2 EMILIN1 LAMC1 CCN2 COL6A3 EFEMP2 COL3A1 DMP1
Column: sciadv.adu2276_sm.pdf-59-Symbol

Genes (37): CCN5 MFGE8 BGN BCAN ACAN NTN3 LGI2 MATN2 NID1 MGP NPNT VWA1 CCN4 SLIT2 OMD TNC LTBP1 PCOLCE HSPG2 SLIT3 LTBP3 SNED1 RSPO2 THBS2 SMOC1 OGN LGI4 THBS3 SPP1 SPON2 LAMC3 LTBP2 NTN1 NDNF VWA5A ESM1 NID2
Column: sciadv.adu2276_sm.pdf-60-LAMC2

Genes (32): LGALSL SEMA4B SEMA6A SEMA4D SEMA4G ADAM19 LGALS1 LGALS9 SEMA5A SEMA3E SDC4 SEMA3D SEMA3F GPC6 ANXA11 ADAM12 ADAM9 PLXNA4 SEMA6C LGALS3 SPOCK2 ANXA1 SEMA4F MUC1 ADAM22 CLEC4D PODNL1 LMAN1 CLEC2D SEMA3C ANXA2 ANXA7
Column: sciadv.adu2276_sm.pdf-61-PODN

Genes (32): CELA1 NGLY1 CST6 CTSF PCSK6 MASP1 HYAL1 PAPPA HTRA3 HYAL2 CTSE ITIH2 LOX P4HA3 LOXL2 CTSO CSTB OGFOD2 MMP16 LOXL1 HPSE P4HTM CTSC CTSZ MMP2 CD109 CTSH CTSB ITIH5 LOXL3 MMP3 MMP19
Column: sciadv.adu2276_sm.pdf-62-ADAMTS_7

Genes (37): IL34 CSF1 ANGPT2 CXCL10 NGF FGF18 IL16 ISM1 ARTN EGFL7 SULF2 CCL20 CXCL12 INHBA BMP4 CHRD MEGF10 ERFE CCL2 ANGPT1 CTF1 MEGF6 CCL7 SULF1 FGF7 GDF11 FGFBP3 MST1 BDNF CX3CL1 IL18 SLPI INHBB CRLF1 CCBE1 TIMP1 TIMP3
Column: sciadv.adu2276_sm.pdf-63-SERPINB_8

Genes (26): WNT5B HMSD S100A10 PDGFD SCUBE3 S100A7A NRTN FCN2 TNFSF12 SFRP1 WNT10B WNT9A PRL S100A11 WNT7A MMP23B PIK3IP1 S100A3 VEGFC PDGFB THPO S100B TGFB2 PTN FCN1 PDGFC
Column: sciadv.adu2276_sm.pdf-64-NRG1

Genes (32): CMPK2 ADRM1 BCAM EIF1B APRT ADCY6 AGO4 ERCC5 DAD1 DGCR8 COX17 ERCC1 ADA ELOA CANT1 CETN2 CBX4 BCAP31 DUT ELL ERCC2 CDA EDF1 DDB2 AK1 ERCC4 DGUOK DDB1 DCTN4 CCNO CSTF3 ERCC3
Column: sciadv.adu2276_sm.pdf-65-Symbol

Genes (35): PDE4B NT5C3A NT5C NME4 NME3 PDE6G GTF2F1 POLA1 NPR2 GTF2A2 MPG GTF2B GUK1 NME1 GTF2H3 HCLS1 NUDT9 ITPA IMPDH2 PCNA NFX1 GTF2H1 FEN1 NCBP2 GTF2H5 GPX4 PNP GTF3C5 GMPR2 LIG1 GSDME NELFE MRPL40 NELFB HPRT1
Column: sciadv.adu2276_sm.pdf-66-ERCC8

Genes (23): POLR2E RBX1 POLR2C RFC5 RAE1 REV3L POLR2F POLD3 POLR1B POLB POLH POLD1 RALA RFC2 RFC4 RAD52 PRIM1 POLE4 POLD4 POLR1C RFC3 POLR3C POLL
Column: sciadv.adu2276_sm.pdf-67-POLA2

Genes (34): VPS37D XPC RPA3 TAF13 SAC3D1 SUPT5H SSRP1 TAF1C VPS37B UMPS RRM2B SMAD5 TAF9 VPS28 TAF6 USP11 SNAPC4 ZWINT SDCBP TSG101 UPF3B SNAPC5 TAF12 STX3 TK2 SF3A3 SURF1 TYMS TAF10 TMED2 SRSF6 TP53 XRCC2 TARBP2
Column: sciadv.adu2276_sm.pdf-68-RNMT

Paper: PMC12700215
